Paper: PMC6603853
Gene lists read by software from the paper's tables and supplementary files (Rummagene). Names were converted to human gene symbols, whatever the organism studied; row order is not kept.

Column: main.nxml--Gene
Caption: < 5 × 10−8, and were used for the following analyses. As shown in **Table 1**  Integrative analysis (SMR) of schizophrenia GWAS (CLOZUK + PGC GWAS) and BrainCloud eQTL reveals BTN3A2 as a schizophrenia risk geneBTN3A2LOC100131289GPR75-ASB3THAP5NDUFAF7LINC00339BOP1SRA1
Genes (6): THAP5, BOP1, SRA1, GPR75-ASB3, NDUFAF7, BTN3A2

Column: mmc1.docx-1-Gene
Caption: Supplementary material
Genes (12): NRIP2, VWA5A, FAM114A2, SFXN2, HOGA1, ZNF322, ZKSCAN4, BTN3A2, ASB3, USH1C, ELAC2, SCGB2B2

Column: mmc1.docx-2-Gene
Caption: Supplementary material
Genes (8): ZSCAN23, ZSCAN31, BTN3A2, OR2B8, FTCDNL1, ZKSCAN3, ZKSCAN8, THOC7
